Gene lists read by software from the paper's tables and supplementary files (Rummagene). Names were converted to human gene symbols, whatever the organism studied; row order is not kept.

Genes (266): RNF149 AP3B1 TMCC1 APOA2 B3GNT6 HMGCR MANBAL TXNDC15 ARMC1 FKBP8 AGXT2 BCKDK REEP6 ALCAM B4GALT1 TM4SF5 ARFGEF2 VTN TSPAN8 SNX6 BCAP29 SLC19A1 FANCI SLC35A1 ADCY6 ATG9A BIN1 BSG C1GALT1 TIMELESS MIGA1 PDS5A LSM2 LRP1 FRRS1 RHOT2 LGR5 CISD1 PIP4P1 FAM151A APOE DDX24 NR2C1 ROMO1 CLPTM1L VAMP7 ASGR2 BCL2L13 ZC3H7B PIK3AP1 ZNF318 C19orf33 COPS6 MLF2 VAMP5 L3MBTL2 SMCHD1 IGSF3 PCMTD2 CD46 RELN CEACAM1 EGLN1 DHRS1 CECR2 SAR1A TTC13 SDC2 SDHD BLTP3A PLA2G12B SLC25A36 SCAP SNX4 GPD1L EMC7 DNAJC5 YES1 RFC2 EIF4G1 TBCB COPS3 ARL6IP5 SPTLC3 UQCC4 MAGED2 CYBA RHOF UBXN4 TP53BP2 MTX1 RBX1 LDAH RAB5C TGFBR2 CD7 SRP19 PPP1CC SLC16A3 FDFT1 GRAMD1A COX5A SMARCD2 EPHB4 RAP1B VPS72 POMK PPP4R1 ATP6V0C NUP133 CENPH GALNT5 TBC1D20 AMFR PSME2 TMEM175 ABHD3 ITM2C TERF2 MAN1A1 NAP1L1 NES PLSCR1 ACP2 ACVR1 NOMO3 TMEM245 VDAC3 NUP205 DNAJA1 METAP1 DENND4A RAB11FIP1 ZFPL1 VEZT CNOT11 ALS2 PHF8 SF3B5 ASGR1 ARID3B TMEM223 MED12 IGSF1 FADS2 SMIM12 ICAM1 GRB2 TMEM120B PROS1 TMEM184B KALRN GET3 PPME1 CDC27 SLC9D1 PTPN23 HAT1 PSMD13 CIAO1 TMEM230 CYP51A1 PSMD14 RHOA ELOB BPNT2 S100A7 TMEM209 ARHGEF10L FAM114A2 CYB5A SIDT2 LTBR DERL2 BIRC6 PI4KA KAT8 PLOD2 SSU72 NCAPH2 SEC22B GLG1 CCDC167 TMEM165 SQSTM1 ITPR1 HSP90B1 SAFB2 GNAS ATRX PTPRK HLA-A PIGU DOCK6 CD81 CDC50A RAB13 ANKRD46 RAC1 CPD MEP1A LIG1 TSPAN9 LPCAT1 SDF4 MAVS PLCH1 MAP2K6 BNIP3 NID1 LMBRD1 TMUB1 OPA1 CHST13 PISD SPNS1 GTF2I C1GALT1C1 GNAI1 GPC3 PMS1 VAMP8 TFRC UNC93B1 SMARCE1 HELLS PDXDC1 MSMO1 AGPAT1 ARHGAP23 TMEM106B ABCF1 TMEM214 H3C1 EBAG9 CLUH PKD2 VPS35 LRP10 ACVR2A CDYL RALB ACSL4 RALA NDUFA2 HMOX2 SREBF2 NR2F1 APOA1 B4GALT7 ST6GAL1 TDP2 EDEM3 HCFC1 CDKAL1 FOXP4 SHPRH UQCRQ LDLR NUP107 SLC43A2 RNGTT PSME4 GBP7 RAB8B PLIN3
Column: EMS194310-supplement-Supplementary_material_3.xlsx-Table_S1_Identified_co-factors-Smirnov_et_al_Table_S3_Identified_co-factors_of_NS5A_Ratio_1_4

Paper: PMC7615710
